Paper: PMC4490662
Source: Rummagene, which extracts columns of genes from supplementary tables. Genes are given as human symbols even where the study used another organism, and not in the table's order.

Column: 12967_2015_Article_523.nxml--Gene_Symbol
Caption: DNAs to up-regulate gene expression. Numerous target mRNAs and DNAs have been verified [4, 7–3**1**]  Verified direct targets of miR-373LATS2CD44CDH1CSDC2RAD52RAD23BMBD2NFIBRAB22APPP6CTXNIPRABEP1RelATGFBR2mTORSIRTDKK1BTG1LEFTY1TNFAIP1TP53INP1IRAK2LAMP1MMP14ERPIK3CAJAK1IRF9
Genes (24): BTG1, JAK1, IRAK2, RAD23B, CSDC2, CDH1, IRF9, TNFAIP1, PPP6C, RAD52, LATS2, TGFBR2, DKK1, TXNIP, RABEP1, PIK3CA, MMP14, LEFTY1, RAB22A, CD44, MBD2, LAMP1, TP53INP1, NFIB
